Gene lists read by software from the paper's tables and supplementary files (Rummagene). Names were converted to human gene symbols, whatever the organism studied; row order is not kept.

Genes (5): IL6 CCL2 MRC1 IL10 IL1B
Column: cddis201633a.nxml--Gene

Paper: PMC4849159
